Paper: PMC8862536
Source: Rummagene, which extracts columns of genes from supplementary tables. Genes are given as human symbols even where the study used another organism, and not in the table's order.

Column: 12885_2022_Article_9282.nxml--ceRNAid; 12885_2022_Article_9282.nxml--ceRNAname
Caption: the lncRNA AC087388.1 can regulate varieties of the genes in the human cells (Table **5**)  LncRNA AC087388.1 potential targets in CE-network (top 50 term are presented)ABHD11GRM6EPG5AC073911.2PRR11HSCBZNF431AL731537.1AL645728.1PART1AC023355.1C12orf65MED6RSL1D1PSMD6-AS1AC116407.2MRPL1DHTKD1WDR92AL157938.1LSM8CHRNA5RNF216LRRC57PPP6R3MAGOHBAC245140.2OSER1-AS1C5orf24TADA2BPHF23RUNDC1CHD5UACAAL121583.1AL357568.1AC005899.3PQLC2AC011500.2ZNF492ZNF430ZNF14ZNF793SALL1LINC01553RPL32TNFRSF21WDFY3ZNF112TIMM17A
Genes (35): RUNDC1 ZNF14 ZNF112 PHF23 MTRFR LRRC57 CHD5 MRPL1 ZNF793 PRR11 PPP6R3 RNF216 SALL1 ZNF430 ZNF492 ABHD11 RSL1D1 TNFRSF21 WDFY3 CHRNA5 UACA MED6 HSCB EPG5 C5orf24 DNAAF10 MAGOHB DHTKD1 GRM6 RPL32 SLC66A1 TADA2B LSM8 TIMM17A ZNF431

Column: 12885_2022_9282_MOESM3_ESM.docx-0-From_Node; 12885_2022_9282_MOESM3_ESM.docx-0-Targets; 12885_2022_9282_MOESM2_ESM.docx-0-Gene; 12885_2022_9282_MOESM2_ESM.docx-0-Symbol
Caption: the “limma” package in R. Briefly, we demonstrated that 2995 mRNAs, 205 lncRNAs, and **3**  Additional file 3: Table S3. The miRNA targets to lncRNAs and mRNAs
Genes (69): MET P3H1 ZEB1 KIF26A WNT5A MYLK HOMER1 PI15 RBM28 ANKRD13B FGF13 TTYH3 HELLS MIER3 DAAM2 NRG1 COL7A1 ZNF662 NDRG4 TTLL7 VAMP2 RIPOR2 FGFR2 LOXL2 PMEPA1 CDC7 RRS1 ATP11A PCDH7 POGLUT2 NTN1 COL5A2 TGFA APC TARBP1 STC1 PPP1R3C CPEB2 SCML1 ATP8B2 TRAF5 FOSL1 SGPP1 ETNK1 CSF1 SLC6A6 EDIL3 SCARA3 SLC7A5 CKAP2 SPARC ARHGEF19 SRPX SOX12 ZNF655 STX1A COL1A1 MEIS1 L1CAM URB2 DIO2 ATP2B1 HECW2 ADAMTSL3 EPHB4 CDC14A TOMM34 LPAR1 UST
